Paper: PMC7443139
Gene lists read by software from the paper's tables and supplementary files (Rummagene). Names were converted to human gene symbols, whatever the organism studied; row order is not kept.

Column: CTM2-10-e155-s010.docx-0-Unnamed_0
Caption: Supporting Information  Click here for additional data file
Genes (17): MUC4 MUC19 MUC16 MUC17 MUC5AC MUC20 MUC8 MUC2 MUC13 MUC7 MUC12 MUC3A MUC1 MUC21 MUC5B MUC15 MUC6
